Gene lists read by software from the paper's tables and supplementary files (Rummagene). Names were converted to human gene symbols, whatever the organism studied; row order is not kept.

Genes (1183): CABLES2, MXI1, TXNIP, AMOT, KCTD7, DIAPH3, KPNA2, BLM, GNAZ, MLH1, OGDH, NANOS2, CEP68, RPA2, ABL1, PNPO, ITFG2, CIART, CKAP5, IER5L, STARD7, NRXN2, MPP7, ARL4A, COX8A, OLFML3, ANKRD39, ZDHHC13, MED30, PMEPA1, PIGN, TPRN, CNFN, PLEKHG4B, ENTPD7, ANKRD30BL, OS9, INTS4, SAMTOR, GID4, PTPN1, SP1, PWWP2A, SFXN5, ENPP5, CAT, TUBD1, MECP2, ZSWIM1, ZNF519, STX5, RFX5, HSCB, BIVM, CNOT3, ARFGAP2, BRIP1, PPP1R9A, DCAF4, ALKBH5, PDP2, MORN2, H2BC11, SNTB1, TOMM40, CDH1, TMEM167A, LRRC28, FOXA1, PPM1D, POLD2, ZWINT, RBM23, FAT4, CSE1L, FLYWCH1, ZNF552, ZDHHC9, GCSH, ATP5PD, RNF5, FER, HNRNPK, ANAPC15, PXMP4, OSBPL2, CLTA, AKAP13, ZNF595, MTMR12, CD74, GSTO2, UTP18, GGCT, TOR3A, FOXA2, RAB4A, YIPF4, RPS6KA5, DMRT2, ZBTB5, FRYL, AMPD1, S100A11, MCM10, RPS6KA3, RALGAPA2, EIF2AK3, SUOX, CENPA, RSPH4A, SYVN1, SQLE, ELOC, ZNF785, SWSAP1, CTCFL, CCDC51, PYCR3, CENPK, NCK1, ACYP1, KLHL25, UNG, TRIM45, MYH14, MCM3, CHD6, HSPA1B, CBLB, PDE3A, ZNF691, TRAF2, DNAJC27, HNRNPR, ACBD7, KAT6B, EBAG9, CEP20, NUDT2, NTAQ1, HSF2, SRF, MYH9, ALKBH6, RDH11, TFPT, MORF4L2, TPPP, CNNM2, NEK10, NXT1, ZNF680, FAM161A, ZNF724, THOC7, DDX50, CLTC, ANKS3, RP2, MTHFD1, DYNC1H1, MON1B, ERAP1, KLF6, HIPK1, CLK3, CEP152, NCOA3, UBP1, ZNF250, PER2, PIP4P1, EMC9, TMEM184C, FANCF, RPL18A, PRC1, CHCT1, SLC2A8, HMGN1, CDK19, BPGM, FBH1, OXR1, FBRS, FMNL3, PRR13, EPHA7, ZNF367, CYP24A1, CREBRF, PITRM1, PNKP, ATF7, BAZ1B, NOL6, CEBPB, H2AX, WDR89, TMED1, UBE2S, IVD, ST6GALNAC1, ZNF875, NUDC, TDRKH, GRHL2, PANK2, WHAMM, SPATC1L, LTN1, CEP95, TMEM205, MDC1, SNX12, TRAFD1, EVI5L, LAMTOR4, ELP4, CYB5B, MTRR, RAB6A, PNN, GOLIM4, RIMOC1, LMAN2L, UVSSA, ZNF775, OR1D5, LMAN2, CHD8, ERF, TMEM106A, AAMP, ZSWIM4, HSPA2, CAND1, DAPK3, KIF1B, GINS2, PHKG2, DCAF11, CYB5A, MIIP, PKNOX1, UBE2T, MTIF3, AP2A1, TATDN2, PJA2, RTEL1, ATP6AP2, MAP3K9, VAPB, KDM3A, COX6B1, TMEM9, ALG10, SEPTIN4, ASF1B, KATNAL2, FKBP14, PC, ZBTB3, ZNF157, GNA12, F11R, RRM2, PER1, TLE3, MAEA, RPL36AL, MYH10, GATAD2A, ALG11, SNTN, ORMDL1, PRR14, MBIP, SPRY4, CDCA3, ING1, SCAI, EHBP1, SNRPA, ZMYM5, ORMDL2, KIF14, PRSS16, RPH3A, SPTLC2, CNOT1, PRMT5, RAD51C, MYO10, MSMO1, ZG16, SFPQ, ORAI3, KANSL2, SIVA1, WAS, ERI3, THAP9, AKAP8L, PSMA5, HBP1, ATXN7, SLC33A1, SF3B5, RBM14-RBM4, NUDT16, AARS1, COL23A1, BCAS4, NAT16, CYP2R1, ELAC2, UBALD1, TROAP, STK11, ODAD3, GRB2, ZNF436, NTNG1, MRPL18, UGP2, PRRC2B, MTRFR, VBP1, CENPI, FBXO5, DNAJC14, CAMTA1, MIEF2, HEXIM2, DYRK1B, AMD1, FAM217B, CFAP36, TRIP13, MED29, PMS2, HIF1A, ZFAND2A, TPD52L2, JUP, CUTA, VEZT, SLC25A3, YJU2, ASPM, CALU, ANKRD11, SGSM2, METTL17, HINT2, CHFR, TMEM97, ACOT8, EIF2B2, RNFT2, EPX, PHB1, ALDH6A1, YWHAQ, CLDN3, NDUFA11, SERTAD2, ZNF682, GRPEL1, TBCCD1, HINFP, IARS1, ZNF837, NF2, WASHC5, DERL2, ZNF440, USP5, RSBN1, VRK1, MVK, KLHDC10, SRP19, NR2C2, RYR3, RNFT1, AXIN2, SIX5, ZMAT2, SORT1, ELF2, CAPSL, MXD3, FAM204A, ZNF564, IFRD1, NDUFB3, DNAJB5, ABCA7, CCDC61, STARD3NL, ROGDI, SDC2, CCNB1, SULF2, CUEDC1, EIF5, AZIN1, FOXN3, HYDIN, BBX, CBX5, TTF2, MS4A1, METTL13, FDXR, SPC24, DERL1, PABPN1, RAD51B, MAF1, ZNF77, PPM1B, C21orf58, FLAD1, MACO1, CETN2, SAP30L, ZNF695, PTBP1, SLC28A2, USF3, ARVCF, PSMB3, CEP89, DCP2, SCOC, RAB4B, LMTK2, MANF, SFN, GET3, HNRNPC, WFDC1, TYW1, SHKBP1, DLG2, LYSMD2, GARNL3, EIF4A1, RABL3, PPP6R3, ANAPC5, COQ6, UBE2J2, SKA2, SNX11, ABHD16B, CHCHD7, RSPH1, TMEM217, SCAMP2, RAD54B, IRX2, KANK3, TTBK2, TOM1, TEX14, AP2S1, TPRA1, PCYOX1L, CDK5RAP3, COQ8A, CTH, GPR84, ECM1, KCNG4, TRAF7, TMEM94, ZDHHC24, FOXJ1, SLC6A19, GTPBP1, ATAD2, CDNF, ATP5F1B, SLC46A3, ARHGAP19, PRKAR1A, XRCC3, PARD6B, CYTH2, SEPHS2, SLF2, AGFG2, TRIM9, GATAD2B, CCNF, IFT122, TMEM60, RNF20, DBP, ARMC1, C2orf42, GART, TRIQK, BORCS6, INPP5B, ARHGEF9, MEX3C, ZNF44, RHOQ, CCT3, PMF1, TENT5B, CDC20, RAB11B, GTF3C5, COPS4, C16orf95, ERC2, PRADC1, SNRPF, LCMT1, NFATC2IP, DOK5, CTNNBL1, PI4K2A, NIPAL3, FAM184A, NDUFB11, GOT1, COX14, BTBD10, RFWD3, GCNT1, ARID4A, ALG10B, DPH3, ERV3-1, KLF5, NUCKS1, NAB1, DCAF15, PDK4, WDR81, MCCC1, PTMA, PIGT, BAHCC1, ARL16, SLC25A19, H3C2, TMPO, PPM1E, STK40, RUVBL1, TRIM37, HNRNPL, CARTPT, HDGFL2, RCL1, SIKE1, DCAF7, SNRNP40, PDXP, RAB8A, PTPRG, TXNDC16, CYB5R5, P4HB, TICRR, MRPS30, ANKRD27, HLTF, DDX39A, LUC7L2, C1QB, CHLSN, PACSIN2, TIMM44, DDIT4, RUBCN, HNRNPUL1, USP16, ACTN1, PITX2, ARRDC4, CAB39L, VPS35, BRINP2, ZFHX3, CHCHD2, C14orf93, RNF213, ISOC2, ANKHD1, DUSP6, ACTR1B, NMT1, ZMYND8, C7orf57, NUCB2, PGP, KPNB1, BMAL1, SPAG7, LMBR1L, MAML1, PTRH1, FAM222B, CDC25C, ATF2, PSMG1, SARS2, HOMEZ, ZNF789, ZNF726, MSH2, GPR108, AKAP8, KATNB1, UNC45B, ADD1, RNF44, SH3PXD2B, DCC, RAB5B, NUFIP2, PCF11, PIP5K1A, GNGT2, RUMY1, INCENP, TMBIM6, G3BP1, STARD5, NUMB, CIMIP1, PPFIBP1, HNRNPA0, ETV5, PPIA, TSPAN31, EDN3, ACTL6A, ZNF678, SLC25A42, NAIF1, ZNF689, BABAM1, TECPR1, DNAAF3, NLK, ZNF141, WARS1, NFE2L1, IGFLR1, RBM4, HYKK, HMGCS1, FAR1, DAZAP2, METTL27, CHCHD3, FEZF2, CEP192, EYA2, TARS2, HNRNPAB, SEL1L, MEAK7, SYT6, TCF3, SEMA6C, ACTR1A, MXD4, C19orf81, PNPLA8, MTOR, PRDM7, MED7, POLR2I, ZBTB20, GYS1, RRBP1, ADRM1, ATP5F1E, PHACTR3, RUFY1, H2BC17, IBTK, PDE6D, MNS1, CDC27, NPEPL1, MLKL, ALKBH7, FOXO3, INTS2, FREM2, AACS, EFCAB11, DROSHA, FAM120AOS, LCA5, H2AC21, DLGAP5, INSIG1, NUAK2, RPN2, MZF1, COQ8B, TMCC2, MSANTD4, RBM39, ILF2, ABHD2, NARF, GOLGB1, CDKN3, IFT140, PRKACA, STAT3, RIPOR3, CNPY3, GPX3, VCP, ABCB8, BCAS2, CASQ2, TINF2, SSR3, PRMT6, SIRT2, LIX1L, DNM2, RAP2B, KMT5C, DDIT3, ZNF443, GSK3B, RAB40C, ZNF574, WWP1, LAPTM4A, RAD54L, DNAJC10, NR3C2, ARMH1, GTPBP3, ORC3, EPHA3, CDK2AP2, CHCHD6, CDC23, UBXN11, RNF181, ESR2, PRDM9, MRTFA, OXSR1, MAP3K13, LIME1, ANKRD34A, AP4M1, RAB3A, ELAVL2, TCF19, DDA1, STIP1, CCNG1, H3C11, ARL13B, CETN3, STT3A, SLC35B1, ELMO2, CANX, HYCC1, GRK6, CCNG2, SLC19A2, CBLN4, YIF1A, ZNF687, RAB40B, SMIM7, TMEM121, HMGCR, ATP2B2, TARBP2, SLC25A25, LYRM7, WFS1, GLCE, TCERG1, HLA-E, CHL1, GGPS1, NCDN, ZNF101, PRPF40A, NPHP4, ISCA2, EPOR, PRICKLE3, SRSF6, DEFB115, ZBTB32, ACAP2, IFT27, ZFP90, PET100, KDM4A, RCN2, WBP1, LMO4, NUBP2, CHST5, RNF139, ACAA1, ARAF, NOVA1, FYN, ZIC3, TSPAN33, LIN37, CYB561, ENPP4, CSNK1G3, TXNRD1, NABP2, LINS1, SLC41A1, MCM6, HAPSTR1, TOP2A, TEX2, PDK2, SIN3A, TP53BP1, RPLP0, MOSPD3, FKBP3, SUCO, CREB3L3, PPP2R1A, RMI2, ZNF267, SLC11A2, H3-3B, ATP5IF1, ZMYM2, AASDHPPT, FICD, CGGBP1, UVRAG, KMT5A, SP2, SLC26A2, ORC2, TBC1D10B, RECQL5, PRMT1, CYRIB, CHAF1A, CA4, OSCP1, MRPS23, STIL, CEP164, TEPSIN, TANC2, SIX2, WDCP, GOLPH3L, SALL4, PCNX3, PPM1A, PSMD14, APPBP2, KDM4B, EMP3, CFAP43, TBX2, PLEKHH3, BLOC1S3, CLEC3A, DMAC2, CASP8AP2, GLCCI1, ZCCHC14, GALC, DENND2C, MXD1, ABHD17B, FLYWCH2, MED13, ENSA, DHCR7, ZNF555, AP3M2, OTX1, RAP2A, UGT2B4, DUSP19, TOM1L2, MPHOSPH8, E2F3, ZNF823, TOB1, ID2, GZF1, ATP5MC1, NEMP1, HOOK1, QRSL1, H2AJ, DHX40, MVD, TOMM40L, ZC3H6, DDX49, ZRANB3, RBM42, PAIP2B, TMEM170A, HIBADH, COQ7, UBALD2, BCAS3, SERTAD1, QPCTL, CKS1B, VIRMA, DUSP10, ZNF8, COQ10B, CDC45, CRYZL1, DHODH, PGD, CLDN9, CYCS, WIPI1, PSMD4, COPZ1, ELK1, IP6K1, DOLPP1, CEP44, TMEM160, KIF20A, MPV17L2, HNF4A, FDPS, HNRNPA1, PLCL1, ATF7IP2, ADAMTSL5, USP1, FRMD5, PHPT1, WBP1L, RNF13, LRRC14B, ANP32E, SYCP1, SF1, CSTF1, WDR59, TLE1, LCOR, VMP1, NDUFS8, POLR3GL, MZT1, HMGB1, UCP2, ARAP1, ZNF626, PDZD7, MTR, MAMSTR, MTMR14, BCL2L1, CKS2, XPO1, DRC10, FHIT, USP32, AFG2B, TRIM33, TYK2, MTHFD2, BRD2, ZSCAN20, SAXO6, RND1, PROSER3, PRR12, UACA, RPUSD3, RNF34, SP3, ATP9A, EPHB3, NFIC, UBE2C, TARS1, CROT, CBX8, STXBP5, CPT1A, BAIAP3, TMX2, DCBLD2, H2AC12, ZNF174, ATP4A, CREB3L2, MAP3K3, H2AZ2, HSPB1, JPT1, NCOA2, RWDD1, ATP5MC2, WASF3, ERCC2, FAM117B, DCUN1D4, OTUB2, ZNF718, AKTIP, CD37, CALM1, GRN, PPP2R5E, TMEM45A, MRPL4, ERG28, ANKZF1, C22orf39, NHP2, TLE4, VAMP3, CADPS, ZNF688, YPEL2, SELENOI, AK2, TXNL4B, TTLL9, YWHAZ, TNRC6B, GBF1, MYC, ZNF774, KLF10, PPP1R3F, HS3ST3B1, LENG1, SPRYD3, C12orf60, OTUD5, SLC25A28, PFDN4, DRC12, ZNF526, MEGF9, UBE2I, HACL1, DDX19A, FBXO31, SMDT1, CCDC137, PID1, RSBN1L, PLEKHH2, DCTN4, DNAI3, FBXO24, BRWD1, MACROD2, DEF8, TMEM218, LIG1, GLO1, C1GALT1C1, TUBB4B, OSBP, OPA3, CRELD1, PAN2, ZNF138, OTUD6B, ALDH4A1, CENPM, TEDC1, DPP3, MTFR2, CKAP2L, FAM117A, RFX1, AP4B1, CALR, CCDC77, FNBP4, SYNPR, ZNF217, EDEM3, INTS3, SDF2L1, FIGNL2, DCTPP1, PCIF1, RBM27, KAT7, BRPF3, TSPAN15, PCLAF, TPX2, CDR2, RBX1, BUB3, CIT, MICAL3, DCLRE1C, ECT2, SPC25, TESK2, MATCAP1, STAT2, RNF6, RECQL, KHSRP, ARL6IP1, DYNLRB1, EXOC4, RTRAF, MAP2K3, PBXIP1, PEF1, TMEM161A, TIAM1, NGDN, SLC39A1, YPEL5, UBR5, ATP6AP1, HMGB2, PLEKHA6, MPND, SETD3, ANP32A, TFAP2C, NACA2, MTMR4, LGMN, MSH5, AKR1E2, PGAP6, HSPA5, PRICKLE2, TLE2, FIMP1, PASK, ARFGEF2, RBBP8NL, HAGH, SGO1, CDKN2D, WDR45, POLR3K, PGK1, CCDC47, KCTD9, RTN4
Column: pgen.1003906.s014.xlsx-Sheet1-Gene_Name
Caption: **S2**  NFYB ChIP-seq peaks identified in MCF7 cells. Positions are expressed in hg18 coordinates.(XLSX)  Click here for additional data file

Paper: PMC3820735 (part 2 of 2)
